Paper: PMC6951402
Gene lists read by software from the paper's tables and supplementary files (Rummagene). Names were converted to human gene symbols, whatever the organism studied; row order is not kept.

Column: Table_1.DOCX-0-Gene_Symbol
Caption: relative to the middle-aged control group. A list of probes utilized is presented in **Supplementary Table S1**  Click here for additional data file
Genes (19): BDNF, CAT, CREB1, CTSB, GPX1, GPX4, IL10, IL1B, IL6, NFE2L2, NTRK2, PGK1, SIRT1, SIRT2, SIRT3, SIRT6, SOD1, SOD2, VEGFA
